Paper: PMC11968510
Gene lists read by software from the paper's tables and supplementary files (Rummagene). Names were converted to human gene symbols, whatever the organism studied; row order is not kept.

Column: 11060_2025_4954_MOESM3_ESM.xlsx-Table_S2_pHGG_non-S_variants-Gene_Name
Genes (20): H3C2, NF1, PPM1D, EGFR, MET, PIK3CA, RB1, PDGFRA, CCND2, TP53, ACVR1, IGF2R, PIK3R1, ATM, PTEN, BRAF, H3-3A, MYC, CCND1, ATRX
